Paper: PMC10815975
Source: Rummagene, which extracts columns of genes from supplementary tables. Genes are given as human symbols even where the study used another organism, and not in the table's order.

Column: ijms-25-01054.nxml-Table_2-Genes_Metabolites
Genes (34): ACLY, ACSL4, ALDOA, BAX, CASP3, CDKN1A, CERS6, CPT1A, CPT2, ENO1, FOS, G6PC1, GADD45B, GAPDHS, GGT5, GOT2, GPX7, GYG2, GYS2, HK1, HSPA1A, JUN, LDHA, LIPE, MCL1, MDM2, PCK1, PFKL, PGAM1, PHKA2, PNPLA2, PYGL, SLC16A3, TNFRSF10A
